Source: Rummagene, which extracts columns of genes from supplementary tables. Genes are given as human symbols even where the study used another organism, and not in the table's order.

Genes (1529): A1CF, AAR2, AARS1, AARS2, AARSD1, ABCE1, ABCF1, ABT1, ACIN1, ACO1, ADAD1, ADAD2, ADAR, ADARB1, ADARB2, ADAT1, ADAT2, ADAT3, AEN, AFF1, AFF2, AFF3, AFF4, AGFG1, AGO1, AGO2, AGO3, AGO4, AIMP1, AIMP2, AKAP1, AKAP17A, AKAP8, AKAP8L, ALKBH1, ALKBH5, ALKBH8, ALYREF, ANG, ANGEL1, ANGEL2, ANKHD1, ANKRD17, APEX1, API5, APOBEC1, APOBEC2, APOBEC3F, APOBEC3G, APOBEC3H, APOBEC4, APTX, AQR, ARHGEF28, ARL6IP4, ASCC1, ASH1L, ATXN1, ATXN1L, ATXN2, ATXN2L, AUH, AZGP1, BARD1, BAZ2A, BAZ2B, BCDIN3D, BCLAF1, BCLAF3, BICC1, BMS1, BOLL, BOP1, BRCA1, BRIX1, BUD13, BYSL, BZW1, BZW2, C11orf68, C1D, C1QBP, C2orf15, CACTIN, CALR, CALR3, CANX, CAPRIN1, CAPRIN2, CARHSP1, CARS1, CARS2, CASC3, CAVIN1, CCAR1, CCAR2, CCDC59, CCDC86, CCNT1, CCNT2, CD2BP2, CDC40, CDC5L, CDK5RAP1, CDK9, CEBPZ, CELF1, CELF2, CELF3, CELF4, CELF5, CELF6, CHERP, CHTOP, CIRBP, CLASRP, CLK1, CLK2, CLK3, CLK4, CLP1, CMSS1, CMTR1, CMTR2, CNBP, CNOT1, CNOT10, CNOT11, CNOT2, CNOT3, CNOT4, CNOT6, CNOT6L, CNOT7, CNOT8, CNOT9, CNP, CPEB1, CPEB2, CPEB3, CPEB4, CPSF1, CPSF2, CPSF3, CPSF4, CPSF4L, CPSF6, CPSF7, CRNKL1, CRYZ, CSDC2, CSDE1, CSTF1, CSTF2, CSTF2T, CSTF3, CTIF, CTU1, CTU2, CWC15, CWC22, CWC25, CWC27, CWF19L1, CWF19L2, DALRD3, DAP3, DARS1, DARS2, DAZ1, DAZ2, DAZ3, DAZ4, DAZAP1, DAZL, DBR1, DCAF13, DCP1A, DCP1B, DCP2, DCPS, DDX1, DDX10, DDX17, DDX18, DDX19A, DDX19B, DDX20, DDX21, DDX23, DDX24, DDX25, DDX27, DDX28, DDX31, DDX39A, DDX39B, DDX3X, DDX3Y, DDX4, DDX41, DDX42, DDX43, DDX46, DDX47, DDX49, DDX5, DDX50, DDX51, DDX52, DDX53, DDX54, DDX55, DDX56, DDX59, DDX6, DDX60, DDX60L, DEK, DENR, DGCR8, DHX15, DHX16, DHX29, DHX30, DHX32, DHX33, DHX34, DHX35, DHX36, DHX37, DHX38, DHX40, DHX57, DHX58, DHX8, DHX9, DICER1, DIMT1, DIS3, DIS3L, DIS3L2, DKC1, DNAAF2, DNAAF6, DNAJC17, DNAJC21, DND1, DNMT1, DNMT3B, DNTTIP2, DQX1, DRG1, DRG2, DROSHA, DUS1L, DUS2, DUS3L, DUS4L, DUSP11, DXO, DYNC1H1, DYNLL1, DZIP1, DZIP1L, DZIP3, EARS2, EBNA1BP2, EDC3, EDC4, EED, EEF1A1, EEF1A2, EEF1AKMT2, EEF1B2, EEF1D, EEF1E1, EEF1G, EEF2, EEF2K, EEFSEC, EFTUD2, EIF1, EIF1AD, EIF1AX, EIF1AY, EIF1B, EIF2A, EIF2AK1, EIF2AK2, EIF2AK3, EIF2AK4, EIF2B1, EIF2B2, EIF2B3, EIF2B4, EIF2B5, EIF2D, EIF2S1, EIF2S2, EIF2S3, EIF2S3B, EIF3A, EIF3B, EIF3C, EIF3CL, EIF3D, EIF3E, EIF3G, EIF3H, EIF3I, EIF3J, EIF3K, EIF3L, EIF3M, EIF4A1, EIF4A2, EIF4A3, EIF4B, EIF4E, EIF4E1B, EIF4E2, EIF4E3, EIF4ENIF1, EIF4G1, EIF4G2, EIF4G3, EIF4H, EIF5, EIF5A, EIF5A2, EIF5AL1, EIF5B, EIF6, ELAC1, ELAC2, ELAVL1, ELAVL2, ELAVL3, ELAVL4, EMG1, ENDOG, ENDOU, ENDOV, ENOX1, ENOX2, EPRS1, ERAL1, ERI1, ERI2, ERI3, ERN1, ERN2, ESF1, ESRP1, ESRP2, ESS2, ETF1, EWSR1, EXO1, EXOG, EXOSC1, EXOSC10, EXOSC2, EXOSC3, EXOSC4, EXOSC5, EXOSC6, EXOSC7, EXOSC8, EXOSC9, EZH2, FAM120A, FAM120B, FAM120C, FARS2, FARSA, FARSB, FASTK, FASTKD1, FASTKD2, FASTKD3, FASTKD4, FASTKD5, FAU, FBL, FBLL1, FBXO17, FCF1, FDXACB1, FIP1L1, FMR1, FRG1, FTO, FTSJ1, FTSJ3, FUBP1, FUBP3, FUS, FXR1, FXR2, FYTTD1, G3BP1, G3BP2, GAPDH, GAR1, GATB, GATC, GCFC2, GEMIN2, GEMIN4, GEMIN5, GEMIN6, GEMIN7, GEMIN8, GFM1, GFM2, GLE1, GNL1, GNL2, GNL3, GNL3L, GPATCH1, GPATCH4, GPATCH8, GPKOW, GRSF1, GRWD1, GSPT1, GSPT2, GTF2F1, GTF3A, GTPBP1, GTPBP10, GTPBP2, GTPBP3, GTPBP4, GUF1, HABP4, HARS1, HARS2, HBS1L, HDLBP, HEATR1, HELZ, HELZ2, HENMT1, HEXIM1, HEXIM2, HINT3, HNRNPA0, HNRNPA1, HNRNPA1L2, HNRNPA2B1, HNRNPA3, HNRNPAB, HNRNPC, HNRNPCL1, HNRNPD, HNRNPDL, HNRNPF, HNRNPH1, HNRNPH2, HNRNPH3, HNRNPK, HNRNPL, HNRNPLL, HNRNPM, HNRNPR, HNRNPU, HNRNPUL1, HNRNPUL2, HTATSF1, IARS1, IARS2, IFIH1, IFIT1, IFIT1B, IFIT2, IFIT3, IFIT5, IGF2BP1, IGF2BP2, IGF2BP3, IGHMBP2, ILF2, ILF3, IMP3, IMP4, INTS1, INTS10, INTS11, INTS12, INTS2, INTS3, INTS4, INTS5, INTS6, INTS6L, INTS7, INTS8, INTS9, IPO11, IPO13, IPO4, IPO5, IPO7, IPO8, IPO9, IREB2, ISG20, ISG20L2, ISY1, JAKMIP1, KARS1, KAT8, KGD4, KHDC1, KHDC1L, KHDRBS1, KHDRBS2, KHDRBS3, KHNYN, KHSRP, KIN, KPNB1, KRR1, L1TD1, LARP1, LARP1B, LARP4, LARP4B, LARP6, LARP7, LARS1, LARS2, LAS1L, LCMT2, LENG9, LIN28A, LIN28B, LONP1, LRPPRC, LRRC47, LRRFIP1, LRRFIP2, LSG1, LSM1, LSM10, LSM11, LSM12, LSM14A, LSM14B, LSM2, LSM3, LSM4, LSM5, LSM6, LSM7, LUC7L, LUC7L2, LUC7L3, LUZP4, MAEL, MAGOH, MAGOHB, MAK16, MARF1, MARS2, MATR3, MAZ, MBNL1, MBNL2, MBNL3, MCTS1, MECP2, MEPCE, METTL1, METTL14, METTL25B, METTL2A, METTL2B, METTL3, METTL5, MEX3A, MEX3B, MEX3C, MEX3D, MIF4GD, MKRN1, MKRN2, MKRN3, MOV10, MOV10L1, MPHOSPH10, MPHOSPH6, MRM1, MRM2, MRM3, MRPL1, MRPL10, MRPL11, MRPL12, MRPL13, MRPL14, MRPL15, MRPL16, MRPL17, MRPL18, MRPL19, MRPL2, MRPL20, MRPL21, MRPL22, MRPL23, MRPL24, MRPL27, MRPL28, MRPL3, MRPL30, MRPL32, MRPL33, MRPL34, MRPL35, MRPL36, MRPL37, MRPL38, MRPL39, MRPL4, MRPL40, MRPL41, MRPL42, MRPL43, MRPL44, MRPL45, MRPL46, MRPL47, MRPL48, MRPL49, MRPL50, MRPL51, MRPL52, MRPL53, MRPL54, MRPL55, MRPL57, MRPL58, MRPL9, MRPS10, MRPS11, MRPS12, MRPS14, MRPS15, MRPS16, MRPS17, MRPS18A, MRPS18B, MRPS18C, MRPS2, MRPS21, MRPS22, MRPS23, MRPS24, MRPS25, MRPS26, MRPS27, MRPS28, MRPS30, MRPS31, MRPS33, MRPS34, MRPS35, MRPS5, MRPS6, MRPS7, MRPS9, MRRF, MRTO4, MSI1, MSI2, MSL3, MTERF4, MTFMT, MTG1, MTHFSD, MTIF2, MTIF3, MTO1, MTPAP, MTREX, MTRF1, MTRF1L, MTRFR, MVP, MYEF2, N4BP1, NAA38, NAF1, NANOS1, NANOS2, NANOS3, NARS1, NARS2, NAT10, NCBP1, NCBP2, NCBP2L, NCBP3, NELFE, NFX1, NGDN, NHP2, NIFK, NIP7, NKRF, NMD3, NOA1, NOB1, NOC2L, NOC3L, NOC4L, NOCT, NOL10, NOL11, NOL12, NOL3, NOL6, NOL7, NOL8, NOL9, NOLC1, NOM1, NONO, NOP10, NOP14, NOP16, NOP2, NOP53, NOP56, NOP58, NOP9, NOVA1, NOVA2, NPM1, NPM2, NPM3, NR0B1, NSA2, NSRP1, NSUN2, NSUN3, NSUN4, NSUN5, NSUN6, NSUN7, NUCLEOLIN, NUDT16, NUDT16L1, NUDT21, NUFIP1, NUFIP2, NUP153, NUP42, NUTF2, NXF1, NXF2, NXF2B, NXF3, NXT1, NXT2, NYNRIN, OAS1, OAS2, OAS3, OASL, PA2G4, PABPC1, PABPC1L, PABPC1L2A, PABPC1L2B, PABPC3, PABPC4, PABPC4L, PABPC5, PABPN1, PABPN1L, PAIP1, PAIP2, PAIP2B, PAN2, PAN3, PAPOLA, PAPOLB, PAPOLG, PARK7, PARN, PARP1, PARP12, PARP4, PARS2, PATL1, PATL2, PCBP1, PCBP2, PCBP3, PCBP4, PCF11, PDCD11, PDCD4, PDCD7, PDE12, PEG10, PELO, PES1, PHAX, PHF5A, PHRF1, PIH1D1, PIH1D2, PIN4, PINX1, PIWIL1, PIWIL2, PIWIL3, PIWIL4, PLD6, PLRG1, PNLDC1, PNN, PNO1, PNPT1, PNRC2, POLDIP3, POLR1E, POLR1G, POLR2A, POLR2B, POLR2D, POLR2E, POLR2F, POLR2G, POLR2H, POLR2I, POLR2J, POLR2J2, POLR2J3, POLR2K, POLR2L, POLRMT, POP1, POP4, POP5, POP7, PPAN, PPARGC1A, PPARGC1B, PPIE, PPIH, PPIL3, PPIL4, PPP1R10, PPP1R8, PPRC1, PPWD1, PQBP1, PRDX1, PRIM1, PRKDC, PRKRA, PRORP, PRP4K, PRPF18, PRPF19, PRPF3, PRPF31, PRPF38A, PRPF38B, PRPF39, PRPF4, PRPF40A, PRPF40B, PRPF6, PRPF8, PRR3, PSIP1, PSMA1, PSMA6, PSPC1, PSTK, PTBP1, PTBP2, PTBP3, PTCD1, PTCD2, PTCD3, PTGES3, PTGES3L-AARSD1, PTRH1, PTRH2, PTRHD1, PUF60, PUM1, PUM2, PUM3, PURA, PURB, PURG, PUS1, PUS10, PUS3, PUS7, PUS7L, PUSL1, PWP2, PYM1, QKI, QRSL1, QTRT1, QTRT2, R3HCC1, R3HCC1L, R3HDM1, R3HDM2, RAE1, RALY, RALYL, RAMAC, RAN, RANBP17, RANBP2, RANBP6, RARS1, RARS2, RAVER1, RAVER2, RBBP6, RBFOX1, RBFOX2, RBFOX3, RBM10, RBM11, RBM12, RBM12B, RBM14, RBM15, RBM15B, RBM17, RBM18, RBM19, RBM20, RBM22, RBM23, RBM24, RBM25, RBM26, RBM27, RBM28, RBM3, RBM33, RBM34, RBM38, RBM39, RBM4, RBM41, RBM42, RBM43, RBM44, RBM45, RBM46, RBM47, RBM48, RBM4B, RBM5, RBM6, RBM7, RBM8A, RBMS1, RBMS2, RBMS3, RBMX, RBMX2, RBMXL1, RBMXL2, RBMXL3, RBMY1A1, RBMY1B, RBMY1D, RBMY1E, RBMY1F, RBMY1J, RBPMS, RBPMS2, RC3H1, RC3H2, RCL1, RDM1, REPIN1, REXO1, REXO2, REXO4, RIDA, RIGI, RIOK1, RIOK2, RIOK3, RNASE1, RNASE10, RNASE11, RNASE12, RNASE13, RNASE2, RNASE3, RNASE4, RNASE6, RNASE7, RNASE8, RNASE9, RNASEH1, RNASEH2A, RNASEH2B, RNASEH2C, RNASEK, RNASEL, RNASET2, RNF113A, RNF113B, RNF17, RNGTT, RNH1, RNMT, RNPC3, RNPS1, RO60, RP9, RPF1, RPF2, RPL10, RPL10A, RPL10L, RPL11, RPL12, RPL13, RPL13A, RPL14, RPL15, RPL17, RPL18, RPL18A, RPL19, RPL21, RPL22, RPL22L1, RPL23, RPL23A, RPL24, RPL26, RPL26L1, RPL27, RPL27A, RPL28, RPL29, RPL3, RPL30, RPL31, RPL32, RPL34, RPL35, RPL35A, RPL36, RPL36A, RPL36AL, RPL37, RPL37A, RPL38, RPL39, RPL39L, RPL3L, RPL4, RPL41, RPL5, RPL6, RPL7, RPL7A, RPL7L1, RPL8, RPL9, RPLP0, RPLP1, RPLP2, RPP14, RPP21, RPP25, RPP25L, RPP30, RPP38, RPP40, RPS10, RPS11, RPS12, RPS13, RPS14, RPS15, RPS15A, RPS16, RPS17, RPS18, RPS19, RPS19BP1, RPS2, RPS20, RPS21, RPS23, RPS24, RPS25, RPS26, RPS27, RPS27A, RPS27L, RPS28, RPS29, RPS3, RPS3A, RPS4X, RPS4Y1, RPS4Y2, RPS5, RPS6, RPS7, RPS8, RPS9, RPSA, RPUSD1, RPUSD2, RPUSD3, RPUSD4, RRBP1, RRP1, RRP12, RRP15, RRP1B, RRP36, RRP7A, RRP8, RRP9, RRS1, RSL1D1, RSL24D1, RSRC1, RTCA, RTCB, RTF1, RTL3, RUVBL1, RUVBL2, SAFB, SAFB2, SAMD4A, SAMD4B, SAMHD1, SAP18, SARNP, SARS2, SART1, SART3, SBDS, SCAF1, SCAF11, SCAF4, SCAF8, SECISBP2, SECISBP2L, SEPSECS, SERBP1, SETD1A, SETD1B, SETD7, SETX, SF1, SF3A1, SF3A2, SF3A3, SF3B1, SF3B2, SF3B3, SF3B4, SF3B5, SF3B6, SFPQ, SFSWAP, SHQ1, SIDT1, SIDT2, SKIC2, SKIC8, SLBP, SLC4A1AP, SLIRP, SLTM, SLU7, SMAD1, SMAD2, SMAD3, SMAD4, SMAD5, SMAD6, SMAD7, SMAD9, SMG1, SMG5, SMG6, SMG7, SMG8, SMG9, SMN1, SMN2, SMNDC1, SND1, SNIP1, SNRNP200, SNRNP25, SNRNP27, SNRNP35, SNRNP40, SNRNP48, SNRNP70, SNRPA, SNRPA1, SNRPB, SNRPB2, SNRPC, SNRPD1, SNRPD2, SNRPD3, SNRPE, SNRPF, SNRPG, SNRPN, SNU13, SNUPN, SNW1, SON, SPATS2, SPATS2L, SPEN, SPOUT1, SRA1, SRBD1, SREK1, SRFBP1, SRP14, SRP19, SRP54, SRP68, SRP72, SRP9, SRPK2, SRPRA, SRRM1, SRRM2, SRRM3, SRRM4, SRRT, SRSF1, SRSF10, SRSF11, SRSF12, SRSF2, SRSF3, SRSF4, SRSF5, SRSF6, SRSF7, SRSF8, SRSF9, SSB, SSU72, STAU1, STAU2, STN1, STRAP, STRBP, SUB1, SUGP1, SUGP2, SUPT4H1, SUPT5H, SUPT6H, SUPV3L1, SURF6, SUZ12, SWT1, SYF2, SYMPK, SYNCRIP, TAF15, TAF9, TARBP1, TARBP2, TARDBP, TARS1, TARS2, TARS3, TBL3, TCERG1, TCOF1, TDRD1, TDRD10, TDRD12, TDRD15, TDRD3, TDRD5, TDRD6, TDRD7, TDRD9, TDRKH, TEFM, TENT2, TENT4A, TENT4B, TENT5A, TEP1, TERT, TEX13A, TFAM, TFB1M, TFB2M, TFIP11, TGS1, THG1L, THOC1, THOC2, THOC3, THOC5, THOC6, THOC7, THRAP3, THUMPD1, THUMPD2, THUMPD3, TIA1, TIAL1, TIPARP, TLR3, TLR7, TLR8, TNPO1, TNPO2, TNPO3, TNRC6A, TNRC6B, TNRC6C, TOE1, TOP1, TOP3B, TPR, TRA2A, TRA2B, TRDMT1, TRIM21, TRIM25, TRIM56, TRIM71, TRIT1, TRMT1, TRMT10A, TRMT10B, TRMT10C, TRMT11, TRMT112, TRMT13, TRMT1L, TRMT2A, TRMT2B, TRMT44, TRMT5, TRMT6, TRMT61A, TRMT61B, TRMU, TRNAU1AP, TRNT1, TRPT1, TRUB1, TRUB2, TSEN15, TSEN2, TSEN34, TSEN54, TSFM, TSLIG3A, TSLIG3B, TSLIG3C, TSN, TSNAX, TSR1, TSR2, TSR3, TST, TTF2, TUFM, TUT1, TUT4, TUT7, TXNL4A, TXNL4B, TYW1, TYW2, TYW3, TYW5, U2AF1, U2AF1L4, U2AF2, U2SURP, UBA1, UBA52, UBAP2, UBAP2L, UBTF, UHMK1, UNK, UNKL, UPF1, UPF2, UPF3A, UPF3B, URB1, URB2, URM1, USB1, USP10, USP39, UTP11, UTP14A, UTP14C, UTP15, UTP18, UTP20, UTP23, UTP3, UTP6, VARS1, VARS2, WARS1, WARS2, WBP4, WDR12, WDR3, WDR36, WDR4, WDR43, WDR46, WDR5, WDR83, WRAP53, XAB2, XPO1, XPO4, XPO5, XPO6, XPO7, XPOT, XRCC6, XRN1, XRN2, YARS1, YARS2, YBX1, YBX2, YBX3, YRDC, YTHDC1, YTHDC2, YTHDF1, YTHDF2, YTHDF3, ZC3H10, ZC3H11A, ZC3H12A, ZC3H12B, ZC3H12C, ZC3H12D, ZC3H13, ZC3H14, ZC3H15, ZC3H18, ZC3H3, ZC3H4, ZC3H6, ZC3H7A, ZC3H7B, ZC3H8, ZC3HAV1, ZC3HAV1L, ZC3HC1, ZCCHC13, ZCCHC14, ZCCHC17, ZCCHC2, ZCCHC24, ZCCHC3, ZCCHC7, ZCCHC8, ZCCHC9, ZCRB1, ZFC3H1, ZFP36, ZFP36L1, ZFP36L2, ZFR, ZFR2, ZGPAT, ZMAT2, ZMAT3, ZMAT5, ZNF106, ZNF239, ZNF326, ZNF346, ZNF385A, ZNF473, ZNF579, ZNF598, ZNF622, ZNF638, ZNF768, ZNFX1, ZNHIT6, ZRANB2, ZRSR2
Column: aging-15-204674-s001.xls-Sheet1-Supplementary_Table_1_1542_RBPs_collected_from_previous_reports
Caption: RBPs was gleaned from the report of Gerstberger et al. [14], as listed in **Supplementary Table 1**

Genes (1474): A1CF, AAR2, AARS1, AARS2, AARSD1, ABCE1, ABT1, ACIN1, ACO1, ADAD1, ADAD2, ADAR, ADARB1, ADARB2, ADAT1, ADAT2, ADAT3, AEN, AFF1, AFF3, AFF4, AGFG1, AGO1, AGO2, AGO3, AGO4, AIMP1, AIMP2, AK6, AKAP1, AKAP17A, AKAP8, AKAP8L, ALKBH1, ALKBH5, ALKBH8, ALYREF, ANG, ANGEL1, ANGEL2, ANKHD1, ANKRD17, APEX1, API5, APOBEC1, APOBEC2, APOBEC3F, APOBEC3G, APOBEC3H, APOBEC4, APTX, AQR, ARHGEF28, ARL6IP4, ASCC1, ASH1L, ATXN1, ATXN1L, ATXN2, ATXN2L, AUH, AZGP1, BARD1, BAZ2A, BAZ2B, BCDIN3D, BCLAF1, BCLAF3, BICC1, BMS1, BOLL, BOP1, BRCA1, BRIX1, BUD13, BYSL, BZW1, BZW2, C11orf68, C1D, C1QBP, CACTIN, CALR, CALR3, CANX, CAPRIN1, CAPRIN2, CARHSP1, CARS1, CARS2, CASC3, CAVIN1, CCAR1, CCAR2, CCDC59, CCDC86, CCNT1, CCNT2, CD2BP2, CDC40, CDC5L, CDK5RAP1, CDK9, CEBPZ, CELF1, CELF2, CELF3, CELF4, CELF5, CELF6, CHERP, CHTOP, CIRBP, CLASRP, CLK1, CLK2, CLK3, CLK4, CLP1, CMSS1, CMTR1, CMTR2, CNBP, CNOT1, CNOT10, CNOT11, CNOT2, CNOT3, CNOT4, CNOT6, CNOT6L, CNOT7, CNOT8, CNOT9, CNP, CPEB1, CPEB2, CPEB3, CPEB4, CPSF1, CPSF2, CPSF3, CPSF4, CPSF4L, CPSF6, CPSF7, CRNKL1, CRYZ, CSDC2, CSDE1, CSTF1, CSTF2, CSTF2T, CSTF3, CTIF, CTU1, CTU2, CWC22, CWC27, CWF19L1, CWF19L2, DALRD3, DAP3, DARS1, DARS2, DAZ1, DAZ2, DAZ3, DAZ4, DAZAP1, DAZL, DBR1, DCAF13, DCP1B, DCP2, DCPS, DDX1, DDX10, DDX17, DDX18, DDX19A, DDX20, DDX21, DDX23, DDX24, DDX25, DDX27, DDX28, DDX31, DDX39A, DDX3X, DDX3Y, DDX4, DDX41, DDX42, DDX43, DDX46, DDX47, DDX49, DDX50, DDX51, DDX53, DDX54, DDX55, DDX56, DDX59, DDX60, DDX60L, DEK, DENR, DGCR8, DHX15, DHX29, DHX30, DHX32, DHX33, DHX34, DHX35, DHX36, DHX37, DHX38, DHX40, DHX57, DHX8, DHX9, DICER1, DIMT1, DIS3, DIS3L, DIS3L2, DKC1, DNAAF2, DNAAF6, DNAJC17, DNAJC21, DND1, DNMT1, DNMT3B, DNTTIP2, DQX1, DRG1, DRG2, DROSHA, DUS1L, DUS2, DUS3L, DUS4L, DUSP11, DYNC1H1, DYNLL1, DZIP1, DZIP1L, DZIP3, EARS2, EBNA1BP2, EDC3, EDC4, EED, EEF1A1, EEF1A2, EEF1AKMT2, EEF1B2, EEF1D, EEF1E1, EEF1G, EEF2, EEF2K, EEFSEC, EFL1, EFTUD2, EIF1, EIF1AD, EIF1AX, EIF1AY, EIF1B, EIF2A, EIF2AK1, EIF2AK2, EIF2AK3, EIF2AK4, EIF2B1, EIF2B2, EIF2B3, EIF2B4, EIF2B5, EIF2D, EIF2S1, EIF2S2, EIF2S3, EIF2S3B, EIF3A, EIF3B, EIF3C, EIF3CL, EIF3D, EIF3E, EIF3G, EIF3H, EIF3I, EIF3J, EIF3K, EIF3L, EIF3M, EIF4A1, EIF4A2, EIF4A3, EIF4B, EIF4E, EIF4E1B, EIF4E2, EIF4E3, EIF4ENIF1, EIF4G1, EIF4G2, EIF4G3, EIF5, EIF5A, EIF5A2, EIF5AL1, EIF5B, EIF6, ELAC1, ELAC2, ELAVL1, ELAVL2, ELAVL3, ELAVL4, ENDOG, ENDOU, ENDOV, ENOX1, ENOX2, EPRS1, ERAL1, ERI1, ERI2, ERI3, ERN1, ERN2, ESF1, ESRP1, ESRP2, ESS2, ETF1, EWSR1, EXO1, EXOG, EXOSC1, EXOSC10, EXOSC2, EXOSC3, EXOSC4, EXOSC5, EXOSC6, EXOSC7, EXOSC8, EXOSC9, EZH2, FAM120A, FAM120B, FAM120C, FARS2, FARSA, FARSB, FASTK, FASTKD1, FASTKD2, FASTKD3, FASTKD4, FASTKD5, FAU, FBL, FBLL1, FCF1, FIP1L1, FMC1-LUC7L2, FMR1, FTO, FTSJ3, FUBP1, FUBP3, FUS, FXR1, FXR2, FYTTD1, G3BP1, G3BP2, GAPDH, GAR1, GARS1, GATB, GATC, GCFC2, GEMIN2, GEMIN4, GEMIN5, GEMIN6, GEMIN7, GEMIN8, GFM1, GFM2, GLE1, GNL2, GNL3, GNL3L, GPATCH1, GPATCH4, GPATCH8, GRSF1, GRWD1, GSPT1, GTF2F1, GTF3A, GTPBP1, GTPBP10, GTPBP2, GTPBP3, GTPBP4, GUF1, HABP4, HARS1, HARS2, HBS1L, HDLBP, HEATR1, HELZ, HELZ2, HENMT1, HEXIM1, HEXIM2, HINT3, HNRNPA0, HNRNPA1, HNRNPA1L2, HNRNPA2B1, HNRNPA3, HNRNPAB, HNRNPC, HNRNPCL1, HNRNPD, HNRNPDL, HNRNPF, HNRNPH1, HNRNPH2, HNRNPH3, HNRNPK, HNRNPL, HNRNPLL, HNRNPM, HNRNPR, HNRNPU, HNRNPUL1, HNRNPUL2, HTATSF1, IARS1, IARS2, IFIH1, IFIT1, IFIT1B, IFIT2, IFIT3, IFIT5, IGF2BP1, IGF2BP2, IGF2BP3, IGHMBP2, ILF2, ILF3, IMP3, IMP4, INTS1, INTS10, INTS11, INTS12, INTS2, INTS3, INTS4, INTS5, INTS6, INTS6L, INTS7, INTS8, INTS9, IPO11, IPO13, IPO4, IPO5, IPO7, IPO8, IPO9, IREB2, ISG20, ISG20L2, ISY1, JAKMIP1, KARS1, KAT8, KGD4, KHDC1, KHDRBS1, KHDRBS2, KHDRBS3, KHNYN, KHSRP, KIN, KPNB1, KRR1, L1TD1, LARP1, LARP1B, LARP4, LARP4B, LARP6, LARP7, LARS1, LARS2, LAS1L, LCMT2, LIN28A, LIN28B, LONP1, LRPPRC, LRRC47, LRRFIP1, LRRFIP2, LSG1, LSM1, LSM10, LSM11, LSM12, LSM14B, LSM3, LSM4, LSM5, LSM6, LSM7, LSM8, LUC7L, LUC7L3, MAEL, MAGOH, MAGOHB, MAK16, MARF1, MARS1, MARS2, MATR3, MAZ, MBNL1, MBNL2, MBNL3, MCTS1, MECP2, MEPCE, METTL1, METTL14, METTL25B, METTL2A, METTL2B, METTL3, METTL5, MEX3A, MEX3B, MEX3C, MEX3D, MIF4GD, MKRN1, MKRN2, MKRN3, MOV10, MOV10L1, MPHOSPH10, MPHOSPH6, MRM2, MRM3, MRPL1, MRPL10, MRPL11, MRPL12, MRPL13, MRPL14, MRPL15, MRPL16, MRPL17, MRPL18, MRPL19, MRPL2, MRPL20, MRPL21, MRPL22, MRPL23, MRPL24, MRPL27, MRPL28, MRPL3, MRPL30, MRPL32, MRPL33, MRPL34, MRPL35, MRPL36, MRPL37, MRPL38, MRPL39, MRPL4, MRPL40, MRPL41, MRPL42, MRPL43, MRPL44, MRPL46, MRPL47, MRPL48, MRPL49, MRPL50, MRPL51, MRPL52, MRPL53, MRPL54, MRPL55, MRPL57, MRPL58, MRPL9, MRPS10, MRPS11, MRPS12, MRPS14, MRPS15, MRPS16, MRPS17, MRPS18A, MRPS18C, MRPS2, MRPS22, MRPS23, MRPS24, MRPS25, MRPS26, MRPS27, MRPS28, MRPS30, MRPS31, MRPS33, MRPS34, MRPS35, MRPS5, MRPS6, MRPS7, MRPS9, MRRF, MRTO4, MSI1, MSI2, MSL3, MTERF4, MTFMT, MTHFSD, MTIF2, MTIF3, MTO1, MTPAP, MTREX, MTRF1, MTRF1L, MTRFR, MVP, MYEF2, N4BP1, NAA38, NAF1, NANOS1, NANOS2, NANOS3, NARS1, NARS2, NAT10, NCBP1, NCBP2, NCBP2L, NCBP3, NFX1, NGDN, NHP2, NIFK, NIP7, NKRF, NMD3, NOA1, NOB1, NOC2L, NOC3L, NOC4L, NOCT, NOL10, NOL11, NOL3, NOL6, NOL7, NOL8, NOL9, NOLC1, NOM1, NONO, NOP10, NOP14, NOP16, NOP2, NOP53, NOP56, NOP58, NOP9, NOVA1, NOVA2, NPM1, NPM2, NPM3, NR0B1, NSA2, NSRP1, NSUN2, NSUN3, NSUN4, NSUN5, NSUN6, NSUN7, NUCLEOLIN, NUDT16, NUDT16L1, NUDT21, NUFIP1, NUFIP2, NUP153, NUP42, NUTF2, NXF1, NXF2B, NXF3, NXT1, NXT2, NYNRIN, OAS1, OAS2, OAS3, OASL, PA2G4, PABPC1, PABPC1L, PABPC3, PABPC4, PABPC4L, PABPC5, PABPN1, PABPN1L, PAIP1, PAIP2, PAIP2B, PAN2, PAN3, PAPOLA, PAPOLB, PAPOLG, PARK7, PARN, PARP1, PARP12, PARP4, PARS2, PATL1, PATL2, PCBP1, PCBP2, PCBP3, PCBP4, PCF11, PDCD11, PDCD4, PDCD7, PDE12, PEG10, PELO, PES1, PHAX, PHF5A, PHRF1, PIH1D1, PIN4, PINX1, PIWIL1, PIWIL2, PIWIL3, PIWIL4, PLD6, PLRG1, PNLDC1, PNN, PNO1, PNPT1, PNRC2, POLDIP3, POLR1E, POLR1G, POLR2A, POLR2B, POLR2D, POLR2E, POLR2F, POLR2G, POLR2H, POLR2I, POLR2J, POLR2J2, POLR2K, POLR2L, POLRMT, POP1, POP4, POP5, POP7, PPAN, PPARGC1A, PPARGC1B, PPIE, PPIH, PPIL3, PPIL4, PPP1R8, PPRC1, PPWD1, PQBP1, PRDX1, PRIM1, PRKDC, PRKRA, PRORP, PRP4K, PRPF18, PRPF19, PRPF31, PRPF38A, PRPF38B, PRPF39, PRPF4, PRPF40A, PRPF40B, PRPF6, PRPF8, PSIP1, PSMA1, PSMA6, PSPC1, PSTK, PTBP1, PTBP2, PTBP3, PTCD1, PTCD2, PTCD3, PTGES3, PTGES3L-AARSD1, PTRH1, PTRH2, PTRHD1, PUF60, PUM1, PUM2, PUM3, PURA, PURB, PURG, PUS1, PUS10, PUS3, PUS7, PUS7L, PUSL1, PWP2, PYM1, QARS1, QKI, QRSL1, QTRT1, QTRT2, R3HCC1, R3HCC1L, R3HDM1, R3HDM2, RAE1, RALY, RALYL, RAMAC, RAN, RANBP17, RANBP2, RANBP6, RARS1, RARS2, RAVER1, RAVER2, RBBP6, RBFOX1, RBFOX2, RBM10, RBM11, RBM12, RBM12B, RBM14, RBM15, RBM17, RBM18, RBM19, RBM20, RBM22, RBM23, RBM24, RBM25, RBM26, RBM27, RBM28, RBM3, RBM33, RBM34, RBM38, RBM39, RBM4, RBM41, RBM42, RBM43, RBM44, RBM45, RBM46, RBM47, RBM48, RBM4B, RBM5, RBM6, RBM7, RBMS1, RBMS2, RBMS3, RBMX, RBMX2, RBMXL1, RBMXL2, RBMXL3, RBMY1A1, RBMY1B, RBMY1D, RBMY1E, RBMY1F, RBMY1J, RBPMS, RBPMS2, RC3H1, RC3H2, RCL1, REPIN1, REXO1, REXO2, REXO4, REXO5, RIDA, RIGI, RIOK1, RIOK2, RIOK3, RNASE1, RNASE10, RNASE11, RNASE12, RNASE13, RNASE2, RNASE3, RNASE4, RNASE6, RNASE7, RNASE8, RNASE9, RNASEH1, RNASEH2A, RNASEH2B, RNASEH2C, RNASEK, RNASEL, RNASET2, RNF113A, RNF113B, RNF17, RNGTT, RNH1, RNMT, RNPC3, RNPS1, RO60, RP9, RPF1, RPF2, RPL10, RPL10A, RPL10L, RPL11, RPL12, RPL13, RPL13A, RPL14, RPL15, RPL17, RPL18, RPL18A, RPL19, RPL21, RPL22, RPL22L1, RPL23, RPL23A, RPL24, RPL26, RPL26L1, RPL27, RPL27A, RPL28, RPL29, RPL3, RPL30, RPL31, RPL32, RPL34, RPL35, RPL35A, RPL36, RPL36AL, RPL37, RPL37A, RPL38, RPL39, RPL39L, RPL3L, RPL4, RPL41, RPL5, RPL6, RPL7, RPL7L1, RPL8, RPL9, RPLP0, RPLP1, RPLP2, RPP14, RPP25, RPP25L, RPP30, RPP38, RPP40, RPS10, RPS11, RPS12, RPS13, RPS14, RPS15, RPS15A, RPS16, RPS17, RPS19, RPS19BP1, RPS2, RPS20, RPS21, RPS23, RPS24, RPS25, RPS26, RPS27, RPS27A, RPS27L, RPS28, RPS29, RPS3, RPS3A, RPS4X, RPS4Y1, RPS5, RPS6, RPS7, RPS8, RPS9, RPSA, RPUSD1, RPUSD2, RPUSD3, RPUSD4, RRBP1, RRP1, RRP12, RRP15, RRP1B, RRP36, RRP7A, RRP8, RRP9, RRS1, RSL1D1, RSL24D1, RSRC1, RTCA, RTCB, RTF1, RTL3, RUVBL1, RUVBL2, SAFB, SAFB2, SAMD4A, SAMD4B, SAMHD1, SAP18, SARNP, SARS1, SARS2, SART1, SART3, SBDS, SCAF1, SCAF11, SCAF4, SCAF8, SECISBP2, SECISBP2L, SEPSECS, SERBP1, SETD1A, SETD1B, SETD7, SETX, SF1, SF3A1, SF3A2, SF3A3, SF3B1, SF3B2, SF3B3, SF3B4, SF3B5, SF3B6, SFPQ, SFSWAP, SHQ1, SIDT1, SIDT2, SKIC8, SLBP, SLC4A1AP, SLIRP, SLTM, SLU7, SMAD1, SMAD2, SMAD3, SMAD4, SMAD5, SMAD6, SMAD7, SMAD9, SMG1, SMG5, SMG6, SMG7, SMG8, SMG9, SMN1, SMN2, SMNDC1, SND1, SNIP1, SNRNP200, SNRNP25, SNRNP27, SNRNP35, SNRNP40, SNRNP48, SNRNP70, SNRPA, SNRPA1, SNRPB, SNRPB2, SNRPC, SNRPD1, SNRPD2, SNRPD3, SNRPE, SNRPF, SNRPG, SNRPN, SNU13, SNUPN, SNW1, SON, SPATS2, SPATS2L, SPEN, SPOUT1, SRA1, SRBD1, SREK1, SRFBP1, SRP14, SRP19, SRP54, SRP68, SRP72, SRP9, SRPK2, SRPRA, SRRM1, SRRM2, SRRM4, SRRT, SRSF1, SRSF11, SRSF12, SRSF2, SRSF3, SRSF4, SRSF5, SRSF6, SRSF7, SRSF9, SSB, SSU72, STAU1, STAU2, STN1, STRAP, STRBP, SUB1, SUGP1, SUGP2, SUPT4H1, SUPT5H, SUPT6H, SUPV3L1, SUZ12, SWT1, SYF2, SYMPK, SYNCRIP, TARBP1, TARBP2, TARDBP, TARS1, TARS2, TARS3, TBL3, TCERG1, TCOF1, TDRD1, TDRD10, TDRD12, TDRD15, TDRD3, TDRD5, TDRD6, TDRD7, TDRD9, TDRKH, TEFM, TENT2, TENT4A, TENT4B, TENT5A, TEP1, TERT, TFAM, TFB1M, TFB2M, TFIP11, TGS1, THG1L, THOC1, THOC2, THOC3, THOC5, THOC6, THOC7, THRAP3, THUMPD1, THUMPD2, THUMPD3, TIA1, TIAL1, TIPARP, TLR3, TLR7, TLR8, TNPO1, TNPO2, TNPO3, TNRC6A, TNRC6B, TNRC6C, TOE1, TOP1, TOP3B, TPR, TRA2A, TRA2B, TRDMT1, TRIM21, TRIM25, TRIM56, TRIM71, TRIT1, TRMT1, TRMT10A, TRMT10B, TRMT10C, TRMT11, TRMT112, TRMT13, TRMT1L, TRMT2A, TRMT2B, TRMT44, TRMT5, TRMT6, TRMT61A, TRMT61B, TRMU, TRNAU1AP, TRNT1, TRPT1, TRUB1, TRUB2, TSEN15, TSEN2, TSEN34, TSEN54, TSFM, TSLIG3A, TSLIG3B, TSLIG3C, TSN, TSNAX, TSR1, TSR2, TSR3, TST, TTF2, TUFM, TUT1, TUT4, TUT7, TXNL4A, TXNL4B, TYW1, TYW2, TYW3, TYW5, U2AF1, U2AF1L4, U2AF2, U2SURP, UBA1, UBA52, UBAP2, UBAP2L, UBTF, UHMK1, UNK, UNKL, UPF1, UPF2, UPF3A, UPF3B, URB1, URB2, URM1, USB1, USP10, USP39, UTP11, UTP14A, UTP14C, UTP15, UTP18, UTP20, UTP23, UTP3, UTP6, VARS2, WARS1, WARS2, WBP4, WDR12, WDR3, WDR36, WDR4, WDR43, WDR46, WDR5, WDR83, WRAP53, XAB2, XPO1, XPO4, XPO5, XPO6, XPO7, XPOT, XRCC6, XRN1, XRN2, YARS1, YARS2, YBX1, YBX2, YBX3, YRDC, YTHDC2, YTHDF1, YTHDF2, YTHDF3, ZC3H10, ZC3H11A, ZC3H12A, ZC3H12B, ZC3H12C, ZC3H12D, ZC3H13, ZC3H14, ZC3H15, ZC3H18, ZC3H3, ZC3H4, ZC3H6, ZC3H7A, ZC3H7B, ZC3H8, ZC3HAV1, ZC3HAV1L, ZC3HC1, ZCCHC13, ZCCHC14, ZCCHC17, ZCCHC2, ZCCHC24, ZCCHC7, ZCCHC8, ZCCHC9, ZCRB1, ZFC3H1, ZFP36, ZFP36L1, ZFP36L2, ZFR, ZFR2, ZGPAT, ZMAT2, ZMAT3, ZMAT5, ZNF106, ZNF239, ZNF326, ZNF346, ZNF385A, ZNF473, ZNF579, ZNF598, ZNF622, ZNF638, ZNF768, ZNFX1, ZNHIT6, ZRANB2, ZRSR2
Column: aging-15-204674-s001.xls-Sheet1-Unnamed_2
Caption: RBPs was gleaned from the report of Gerstberger et al. [14], as listed in **Supplementary Table 1**

Paper: PMC10188335
